Paper: PMC7201920
Gene lists read by software from the paper's tables and supplementary files (Rummagene). Names were converted to human gene symbols, whatever the organism studied; row order is not kept.

Column: JEM_20192319_TableS4.docx-0-Gene
Caption: variations, none of which were in a gene known to be related to IFN-I (**Table S4**)  lists variants identified after analysis of the WES of the patient  Click here for additional data file
Genes (8): MISP, RSKR, LRP1, AHNAK2, STAT2, ZNF717, STAB2, TRIM61
